Paper: PMC7131892 (part 156 of 222)
Gene lists read by software from the paper's tables and supplementary files (Rummagene). Names were converted to human gene symbols, whatever the organism studied; row order is not kept.

Column: NIHMS1554664-supplement-Sup_DataSet_4.xlsx-GO_MS_AB-Unnamed_118
Genes (75): ACTR2, ADD3, AJUBA, ARHGEF38, CAMKK2, CGAS, CHMP1A, CLCN3, CPT1C, CREBRF, DCLRE1A, DDAH1, DNAJB1, DUSP26, ECT2, GLDC, GRIK3, GRM6, HDAC2, HIF1AN, HIP1R, HSPA8, HTR1A, ID3, IL1RAP, INSR, IPO8, KAT2A, KCNE1, KHK, KIF12, LATS1, LIF, LMO4, MAK, MDK, MED1, MED10, MX2, MYOCD, NAPG, NOC2L, NTRK2, NTRK3, PARK7, PC, PDXP, PEX2, PIGK, PINK1, PKNOX2, PLCB1, POLR1B, POT1, PRKCB, PTPRO, RAC1, RANBP3L, RIPK4, RNF7, RXRA, SCN3B, SCN5A, SLC12A4, SLC27A1, SLC5A7, SLC7A11, SMG5, SYNE1, TENT4A, TLR2, TRIM13, TRIM28, YWHAE, ZBTB1

Column: NIHMS1554664-supplement-Sup_DataSet_4.xlsx-GO_MS_AB-Unnamed_119
Genes (76): AAK1, ABTB1, ACAN, ADCYAP1, AJUBA, ANGPT1, ATP6V1E1, ATP8A1, BANF1, BIN1, BTBD10, CACNB2, CBLB, CCN2, CDC73, CDKN1B, CNOT10, CREG1, CYP26C1, DCPS, DTD1, ERCC6, FGF6, FOXL2NB, GATA6, GJA1, GRM2, HSF1, HTR1D, ITPKA, JSRP1, LATS1, LEPR, LHCGR, LMNB1, LRPPRC, MBD2, MED6, MME, MYO5A, NAPB, NKX3-1, NME2, NMU, PDE4D, PGAM5, PLCB3, PPARG, PRDM9, PRKRIP1, PTPN22, RAD21, RANGRF, SARNP, SESN2, SLC24A3, SLC25A33, SLC26A8, SLC2A13, SLC34A1, SLC7A10, SNX25, SNX27, SNX6, SPAG8, SRC, STAT6, SYK, TH, TMIE, TOP2A, TRAF2, TRIM52, UBB, VCP, ZER1

Column: NIHMS1554664-supplement-Sup_DataSet_4.xlsx-GO_MS_AB-Unnamed_120
Genes (76): ACADM, ACTR2, AGO3, AHNAK, AKR1C3, ANXA9, ATP6V1B1, AUP1, BCL2, CCNH, CD3D, CDK5RAP2, CDK7, CDKN1C, CHEK2, CHP2, EEF2, EHD1, ELANE, ENAH, ENDOG, ENKUR, EPO, GRIK2, GTF2H3, HLCS, HYOU1, IDH1, IL2, JUN, KIF11, KIF13A, LPIN1, LRRC4, MFN1, MYCN, MYO1A, NCBP2, NQO1, NR1H2, OXTR, PAX9, PDE4D, PELI1, PER2, POU2F1, PRKCB, PRKD1, PRKDC, PRPF19, PTPRK, PTTG1, RAB11FIP4, RGS21, RNF8, RNPS1, SCN10A, SELENOK, SLAIN2, SLC25A4, SLC34A1, SLC6A6, SOD1, SPP1, SYNE1, TAX1BP3, TBC1D20, TIMELESS, TP53, TPP1, TRPV5, TWF2, USH1G, VPS28, VPS4A, ZFP36L1

Column: NIHMS1554664-supplement-Sup_DataSet_4.xlsx-GO_MS_AB-Unnamed_121
Genes (75): ACAA2, ACP2, ADAM8, AKT1, ANO1, APOA1, APOE, AQP1, ARL3, ARNT, ARPP19, AXL, BCL2L1, BICD2, BRK1, CACNA1C, CCR6, CD28, CD34, CDCA3, CHMP4C, CHP1, CHRNB1, CIB1, CRYAB, DIAPH1, DNAJC27, DSG1, EMG1, EPHA4, ERCC6, F2R, FGF23, FGFRL1, GDF15, GNAI2, GTF2H5, IRAK4, KIF3A, KIF5A, KNTC1, MARVELD2, MRPL23, MYBBP1A, MYO5B, MYO7A, NAPB, NOTCH2, NUP155, NUP62, NUP98, OSBPL10, PADI4, PCLAF, PRKAB1, PUM1, RAN, RAPSN, RHOT1, SHMT2, SLC11A2, SLC5A10, SLC6A11, SLF1, SMAD3, SORD, SUMO1, TBX1, TBX19, TLR4, TMEM129, TPK1, UBXN1, WFS1, ZNF365

Column: NIHMS1554664-supplement-Sup_DataSet_4.xlsx-GO_MS_AB-Unnamed_122
Genes (73): ABAT, ADRA1B, AGO4, ANKH, AP5S1, BGLAP, BNIP1, CACNA1H, CACNB3, CCNH, CCT7, CDK10, CDKN2D, CHAF1A, CHRNA1, CNR1, DCLK1, DHCR7, DIAPH1, EIF6, GABRB3, GPX1, GTF2H1, HSPB3, IQGAP2, ITGB3, KIF20B, LRRC51, LY6D, MAK, MAP3K10, MAP3K3, METTL16, MLLT1, NCOA2, NEDD9, NFE2L2, NT5E, NUMA1, NUP214, P2RX3, PACRG, PARK7, PARP10, POM121, POU4F1, PPARG, PPAT, PRKAA1, PWP2, RAD21, RFX5, RIT2, ROR1, RPS15, SATB2, SLC30A3, SLC6A3, STAT3, TAF1A, TEX15, THY1, TIAM1, TLR6, TPM4, UBR1, UTS2R, VKORC1L1, VPS29, WBP2, XPA, ZPR1, ZYG11B

Column: NIHMS1554664-supplement-Sup_DataSet_4.xlsx-GO_MS_AB-Unnamed_123
Genes (70): ACY3, AGAP3, AQP1, ARHGAP26, ARPC5L, ATG14, CAMK4, CCDC88B, CCKBR, CCL25, CCNB1, CDKN1C, CENPE, CEP85, CORO6, CRP, CXCL8, DGCR8, ENPP1, FBXO5, FCER1G, FTCD, GAA, GCG, GRIN2A, GTF2H3, HAX1, HDGFL2, HNF1A, IGF1R, IL1RAP, IMPA2, JHY, KCNC1, KPNA1, LEP, LPIN3, MAP2K2, MAPK14, MDM2, MTX1, MUC1, MYO1C, NETO1, NR4A2, NR4A3, NTPCR, NUSAP1, OPRD1, PARK7, PARP1, PEF1, PER2, PKIG, PLK1, PRKCA, QKI, RAB5B, RAD23A, SCN8A, SETDB1, SLC16A1, SLC8A1, SLITRK6, SRSF7, TGFB3, UBA52, VASN, VPS4A, ZC3H10

Column: NIHMS1554664-supplement-Sup_DataSet_4.xlsx-GO_MS_AB-Unnamed_124
Genes (68): ADAM15, ADGRE2, ADRA2C, ANGPTL3, APOC1, APTX, ARC, ARL8B, BCHE, BTBD9, BTG1, CALCA, CCL21, CDK4, COG3, CPSF6, DCTN4, DHX9, EAF2, EDEM3, EEF2, ESRRB, FBXL2, FLCN, GMFG, H3-4, HSPB2, HTR3A, IGF2, INAVA, IPO8, IRAK4, ISL2, KCNC4, KCND3, KIF21A, KIF23, MSX2, NTRK3, PARK7, PARL, PARP1, PATJ, PMAIP1, PRSS1, PSD2, RAB23, RAF1, RAP1B, RBPJ, RETREG1, RIPK3, RNASE1, RNF8, ROR1, SERINC3, SIGLEC11, SLC28A3, SLC7A7, SNUPN, STK38, TBP, THADA, TMPRSS2, TOMM20, TRPV4, UBE2V1, ZFP36L1

Column: NIHMS1554664-supplement-Sup_DataSet_4.xlsx-GO_MS_AB-Unnamed_125
Genes (68): AFG3L2, ANGPT1, ANTXR1, APLNR, APOBEC1, BMAL1, BST2, CCNB1, CCND3, CDK1, CDKN1B, CDT1, CILK1, CTDSPL2, DDRGK1, DHFR, FGD2, GABRA5, GPAM, GRIN1, GRK2, HES6, HEY2, HSPA4, IFITM2, IGFBP4, KCNA5, KIFC3, LATS1, LRRC51, MED6, MLXIP, NAGS, NCBP1, NME5, NRGN, NSUN5, NUMA1, OPRD1, PLA2G6, PLK5, POU4F2, PRKAA1, PRRT2, PUM1, RAC2, RBPJ, RCHY1, RHOC, RHOH, RIMS3, RNF19B, RTN4, S100A8, SLC11A2, SLC14A2, SLC26A2, SLC9A8, SMG5, SNX3, SPTBN4, STXBP1, SUMO1, SYT4, TEK, TUBGCP4, UBB, WDR24

Column: NIHMS1554664-supplement-Sup_DataSet_4.xlsx-GO_MS_AB-Unnamed_126
Genes (68): AICDA, APOE, ARL8B, BCL6, BPIFA1, CARD11, CBLN2, CCDC8, CCNC, CDCA8, CLVS2, CXCR5, CYP27B1, DCUN1D3, DNAJC15, DPM2, DRD1, DSTYK, DTX3L, DZIP1, EIF2AK3, FBXO2, FIG4, GNAI1, GRB2, GRIN3B, GTF2B, HSPA4, IGSF21, IL7R, ING2, LIMD1, LPIN1, LRPPRC, MED4, MRPL19, MYO7B, NMUR2, OBSCN, OXER1, PARP1, PDXP, PDZD7, POLR1E, PPM1B, PRKCE, PRKN, PTPN22, QRSL1, RANBP17, RHOT2, SAG, SAXO6, SEMA4C, SH3BP5, SIK1, SLC24A2, SRSF4, SSTR4, SYNE3, THBS4, TLR5, TNN, TRIM28, VEGFB, VENTX, WHAMM, WNT3A

Column: NIHMS1554664-supplement-Sup_DataSet_4.xlsx-GO_MS_AB-Unnamed_127
Genes (67): ACTR2, AGO4, AKT1, ATP5IF1, ATP6V1F, BOK, CACNA1A, CCND3, CCNG1, CD36, CDCA8, CDK9, CHI3L1, CLN3, CREBZF, DERL1, DUSP5, DYNC1H1, EGR1, ESPN, F2, FANCL, FBXO6, FLI1, FZD1, GAPDH, GPR183, GRM5, GTF3C5, HSPA6, IL12B, INSR, JUP, KCNK3, KCTD1, KIF2B, KIF3A, KL, LRRC47, LRRC4B, MCU, MMP14, NTRK1, OPRD1, PDE1C, PKIA, PRKG1, S100A9, SARNP, SHC1, SLIT2, SMG7, SP1, SRSF9, STAT3, STK39, SYT8, THTPA, TLN2, TNFSF11, TRIM54, TRPC4, TRPM4, TRPV4, USP4, VAMP4, ZC3H12A

Column: NIHMS1554664-supplement-Sup_DataSet_4.xlsx-GO_MS_AB-Unnamed_128
Genes (67): ABI2, ADGRB1, APC, APP, APTX, ASIC3, ATXN10, BCL2, BRAF, BRD3, CARD16, CCDC40, CD68, CNR1, CORO1B, CRB1, CTPS1, DOC2A, DPYD, DRC9, EPHA5, ESPL1, F11R, FABP1, FGF1, GSG1L, HDAC3, HILPDA, HSPB7, IL6R, KANK2, KCNA1, KIF11, KL, LNPEP, MAP1B, MDFIC, MTRFR, NFYB, NME6, NR5A1, P2RX2, P4HB, PGD, PHF21A, PPA2, PRP4K, PTK2B, RGS4, RNGTT, RNPS1, RSPH4A, SENP2, SH3BP5, SLC28A1, SLC38A2, SRSF11, TCAP, TET1, TTN, UCHL5, ULK1, UNC50, UTS2B, VPS25, ZEB1, ZIC1

Column: NIHMS1554664-supplement-Sup_DataSet_4.xlsx-GO_MS_AB-Unnamed_129
Genes (66): ALB, ANKRD1, AP1AR, ARL3, ATP2A2, BLM, CAT, CCT7, CDC20, CDK1, CEBPB, CEP131, CEP350, CFL1, CHMP2A, CXCL16, DHX30, DMTN, DSG1, ESPL1, FBXO5, FXYD6-FXYD2, GNL3, GRM7, HRH1, IPO13, ISG15, ITPR1, KRAS, LACRT, LRRC4B, MIEF2, MTBP, NR3C1, NR4A2, NUP62, PHKG2, PINK1, PLCD4, POLR1E, PPP1R1B, PPP3CA, PRKAA1, PRLR, PTEN, PTK2B, RGS14, RNF41, ROPN1B, RORC, SCNN1A, SETD7, SLC44A2, SLC6A1, SLC8A2, SLCO1B1, SNAPIN, SNX33, SRSF3, TAF5L, TRIM13, TRPV1, TTK, USP3, VAMP8, YIF1A

Column: NIHMS1554664-supplement-Sup_DataSet_4.xlsx-GO_MS_AB-Unnamed_130
Genes (67): ABHD10, ACVR2A, AEBP2, AP1M2, ARF1, ASIC5, ATP13A2, ATP2B2, ATP5IF1, ATP6V0E1, B4GALNT1, C2orf42, CBLIF, CCN2, CEBPG, CHUK, CKAP2, CLEC7A, CLK4, CNOT6L, CPSF3, CSNK1A1, CUL9, DDIT3, DHX9, EIF5AL1, EPHX2, FABP5, GHRH, GLRA1, HDAC3, IFNA2, INPP5K, KCNMB2, KIF14, KIF20B, MAD2L1, MDM2, MTOR, MYO6, NLGN1, NOTCH2, NPPA, PDE3A, PLD6, PODNL1, PPP1R1B, PRKN, PTPRQ, RBM24, RIDA, RPL11, RUNX1, SLC34A2, SOD1, SPX, SYNE3, TCF7L2, TFDP1, THY1, TOMM20, USP19, USP44, VCAM1, VDR, WDR48, YAP1

Column: NIHMS1554664-supplement-Sup_DataSet_4.xlsx-GO_MS_AB-Unnamed_131
Genes (65): ACAP2, ACE, ACTR8, AGT, ANXA1, APP, ATP1B1, BACH1, BCR, BTG2, CAND1, CASQ2, CEBPB, CENPE, CEP290, CSNK1A1, CTDSP2, CUL4A, DENND1A, DGKQ, DNAH1, DUSP6, FABP3, FBXL5, FXYD1, GLE1, GPS2, GTF2B, JUP, KCNE3, KCNMB1, KEL, KHDRBS2, MED4, MOS, MYO1D, MYO1E, MYOG, NDNF, NGF, NOS1AP, NOS3, ODF2, OS9, OTUD4, P2RY1, PGAP1, PGAP6, PITPNC1, POLR3F, PPARG, PPIA, RASGRP1, REEP2, SENP6, SETDB2, SLC13A3, SLC34A1, SUMO1, SYNE4, TCF7L1, TDG, TMEM108, UBA52, VANGL2

Column: NIHMS1554664-supplement-Sup_DataSet_4.xlsx-GO_MS_AB-Unnamed_132
Genes (64): ANGPTL3, AVPR1B, BRIP1, CACYBP, CAMK1, CD36, CDK5R1, CDK5RAP2, COLQ, DRAXIN, ECT2, EPB41, ERG, ESR2, FOLR2, GHSR, GNRH1, GRK7, HNF1A, HNRNPU, HSPD1, HTR2B, IGHMBP2, INPP5K, ITGA5, KAT7, KCNC3, KIF21A, LDLR, LHFPL5, MAPT, MPPE1, MST1, MTMR6, MYO1F, NLGN2, NR5A1, NUP43, PCSK4, PKD2, PTPN2, QKI, RHAG, RNF180, ROCK2, S100A9, SART1, SCN4B, SLC17A5, SLC5A11, SNCA, SNX4, SP3, STING1, TARBP2, TIMM22, TLR9, TNKS, TTK, TWIST1, UBE2B, WARS1, ZNF502, ZNF830

Column: NIHMS1554664-supplement-Sup_DataSet_4.xlsx-GO_MS_AB-Unnamed_133
Genes (65): BAHD1, BMPR2, BOK, BRDT, BST2, CDK5, CEP72, CNOT7, CREB3L1, CRH, DMAP1, ECRG4, EDEM1, ENY2, FBLIM1, FLII, FLNB, FUT7, FZD7, GLP1R, GNAI2, GOT1, GPS2, GRIK1, GTF2A2, GTF2E1, HIF1AN, HPCA, HSPBP1, IGSF22, IHO1, IPO13, IRF8, KATNB1, KDM3A, KLB, KLRK1, LRRTM2, MBP, MIP, MVB12B, NEK11, NFASC, P2RX4, PCNT, PEX11B, PEX14, PIKFYVE, PLK3, PPIP5K2, PRP4K, REL, RELA, SLC37A1, SMC2, SNCA, SNN, SPAG8, SRGN, SSH2, TLR5, TOE1, TRPM6, TXN, UBE2V1

Column: NIHMS1554664-supplement-Sup_DataSet_4.xlsx-GO_MS_AB-Unnamed_134
Genes (65): ADARB1, AEBP2, ALAD, ALKBH3, ANK2, BSPRY, BTC, C1QTNF2, CCR1, CCR6, CD34, CD36, CDK5RAP2, CENPF, CHD5, CLSTN1, CRY2, EGR2, EN1, EPHB2, ERN1, FZD5, GCH1, GTF3C6, HAVCR2, HBB, HCLS1, IGSF22, IMPA2, INS, IRF8, ITGA1, KCNE1, KCNK1, KDELR2, KIF20A, KIF2C, KIFC3, LCMT1, LRIG2, MAPKAPK3, MTARC1, MYOG, NCOR1, NGF, NOC3L, NOXA1, NUMA1, PCYT1A, PNPLA7, PRF1, PTPN22, RAD23B, RASA2, ROPN1B, RUNX1, SLC2A6, STEAP3, TENT4A, THUMPD3, TNN, TOR1A, TP53, TPBG, VCP

Column: NIHMS1554664-supplement-Sup_DataSet_4.xlsx-GO_MS_AB-Unnamed_135
Genes (62): ACTR3, ACVR2B, AKR1C3, ANXA1, ATF6, BAG5, C7, CALR, CD244, CEP43, CEP70, CLDN1, CLU, CNOT7, CRABP1, CTNNA3, DNMT3L, DRD3, DSCC1, DUSP26, ERN2, ESR2, FKBP1B, GFAP, GPAT2, GPHN, HIGD1A, IGFBP3, IK, IL6, KHDRBS1, KIF2B, KPNA2, LEMD3, LMO7, MAP2K5, MMS19, MYBPC3, NR5A1, NT5C3B, PCBD2, PIK3R1, PJVK, PKNOX1, PMAIP1, PNPLA8, PPP3CC, PRKCI, PSD3, RGS2, SDK1, SHH, SLC45A1, SMTNL1, SNAI1, SNAPIN, SPATA17, STAM2, SYNM, TAF4B, TAOK3, UBE2C

Column: NIHMS1554664-supplement-Sup_DataSet_4.xlsx-GO_MS_AB-Unnamed_136
Genes (63): AIRE, AKR1C2, ARB2A, ARF1, BHLHA15, BTBD17, CAV3, CCT6A, CDK3, CENPA, COPS5, CRHR1, CSGALNACT1, CTBP2, DEFB1, DYNC1LI1, FBXO45, FMNL1, FYTTD1, GLS2, GPR55, GPX1, GRXCR2, HIPK1, IL10, IRAG2, KAT2B, MAPKAPK2, MAPKBP1, MED7, MEN1, MYO7A, NARS1, NCOA2, NEK4, NOXO1, NUMA1, PDE4D, PLPP2, PPP1CC, PTTG1IP, RUNX2, SLC2A4, SLC30A3, SLC9C2, SNX22, SOCS1, STARD3, STX3, SYBU, SYT11, TAOK3, TOM1L2, TP53, TPGS1, TRIM25, TRIM44, TSNAX, TWIST1, UBAC2, UCN, WTIP, XPA

Column: NIHMS1554664-supplement-Sup_DataSet_4.xlsx-GO_MS_AB-Unnamed_137
Genes (61): ACP4, ACVR1, ADSS1, BMP4, CCND2, CD36, CDC26, CEACAM16, CFAP221, CHMP3, CHRNA9, CSN2, DRC9, ECD, GJC1, GOLGA7, HBB, HNRNPA2B1, IDNK, IGHMBP2, MTF2, MYH15, MYO1F, MYOCD, NFASC, NTRK2, NUSAP1, PARP1, PDE2A, PLK1, PRKD1, PRKDC, PROP1, PTH, PTK2B, PTPN22, RANBP6, RXRG, SKI, SKP1, SLC16A14, SLC30A10, SLC8A1, SLCO2B1, SNX17, SPOP, SPRY2, SRR, STK11, SV2C, SYK, TERT, TRIM13, TXN, USP4, VPS4A, WIPI2, YARS1, YOD1, ZBTB7B, ZFP36L1

Column: NIHMS1554664-supplement-Sup_DataSet_4.xlsx-GO_MS_AB-Unnamed_138
Genes (63): ADRA1A, AGT, ALOX5AP, ANKRD53, AP3B1, APC, BIRC6, CAMKV, CDKN2A, CLASP2, CLTA, CNIH2, CREB3L2, DHX34, DNAH1, EGR2, FABP6, FOXH1, FSCN2, GOLGA2, GPNMB, GRB14, GRIK2, GRXCR1, GTF3C3, HAUS2, IKZF1, INPP5E, INS, KCND2, KIF23, LARP1, LDLRAP1, LRRC4C, LRRK2, MAEL, MDFIC, NCBP2, NLN, NR1I3, NR5A1, NRBP1, NUPR1, OTX2, PEX14, PINX1, PPP1R1A, PTPRF, RDX, RNF11, SELENOK, SH2B1, SLC15A2, SLC8A1, SOX9, STING1, TAF8, TMEM108, TOB1, TRIM59, TRPV1, USF1, ZNF541

Column: NIHMS1554664-supplement-Sup_DataSet_4.xlsx-GO_MS_AB-Unnamed_139
Genes (60): ADCY1, ATP6V0A2, BCO2, CARS2, CD28, CHMP3, CMTM5, DDX39A, DUOX1, EN2, EPRS1, ESPN, FABP4, FOSL1, GIMAP5, GIPC1, GLE1, GNAI2, GPX1, GSN, HOXB13, HPCA, IKZF3, IL6, IQGAP2, KCTD1, KIF2C, KIRREL3, KNL1, KPNA7, LAMP1, LPGAT1, LRP8, MITD1, NKX2-5, NOD2, PHF13, PKIB, PRKAG3, PRKCI, PRR5L, PRUNE1, RERE, RORC, RRBP1, SBF2, SETDB1, SF3B6, SLC6A20, SRPRA, TAOK3, TKFC, TLN1, TMEM250, TNP1, TRIM29, TTL, TUBGCP4, WWP1, ZNF683

Column: NIHMS1554664-supplement-Sup_DataSet_4.xlsx-GO_MS_AB-Unnamed_140
Genes (60): A1CF, ABCG5, ACTC1, ACTR2, ADGRL3, AGT, APC, APOA2, APOBEC3G, ARL8B, ATP6V1A, BAIAP2, BMP2, CALR, CCL21, CDK4, CENPA, CNR1, CTNNA3, DBNL, DOCK7, DUSP11, FLRT3, FOXC2, FRS2, GIPC1, GK2, GTF2H2, HSF1, IL40, LRRC8A, MTCL2, NPAP1, NPY, NUP43, NXN, OS9, OXR1, P4HB, PAN2, PAPOLG, PASK, PFKFB2, PHKG1, PLA2G1B, PLEKHB2, PRDM16, PTPN13, REL, RMDN3, ROPN1L, S100A8, SHTN1, SIX3, SLC9B1, SNF8, SRSF6, STRC, SZT2, TAF1A

Column: NIHMS1554664-supplement-Sup_DataSet_4.xlsx-GO_MS_AB-Unnamed_141
Genes (58): ANK3, APC2, APOBEC3D, BARD1, BCL10, CALM3, CCT5, CD207, CDK5, CLDN19, CSE1L, CYP4F11, DHX9, ENY2, FOXO1, GFRA4, GREM1, GRIN1, HRK, IFNA2, KBTBD4, KIF11, KLHL17, LAMP5, MAD2L2, MDM2, MTOR, MYH15, MYO10, NEUROD1, NOS3, NT5DC4, OTUB1, PDE2A, POLE, POLR2D, PPP1R1A, PRKG2, PRKN, RAMP3, RAPGEF6, RCC1, RUNX1, SCN5A, SERPINE2, SF3B1, SLC9B2, SNAI1, SORT1, SPACA1, STEAP3, STK25, STXBP1, TAF8, TLR4, TOMM7, TTBK1, ZFP36L1

Column: NIHMS1554664-supplement-Sup_DataSet_4.xlsx-GO_MS_AB-Unnamed_142
Genes (59): APOBEC3C, ARL3, BDP1, CCDC88A, CDC20, CHP1, CHRNB2, CTBP1, CTNNB1, CX3CR1, DCAF6, DHX9, DLC1, DLG5, ENPEP, EPC1, EPHA4, EXT2, GDF5, GEM, HECW2, HNRNPR, ITPR2, LIMD1, MAPK15, MRPL44, MSX1, NAPG, NECTIN3, P2RX4, PARP9, PHOSPHO2, PKIB, PRKD3, PTPN1, RIPK1, RNF114, SAV1, SIRT5, SLC30A3, SLC45A2, SLCO2B1, SMTN, SNCA, SORL1, SPRY2, SRC, SRSF7, STARD5, SYBU, TERF1, TMEM201, TOMM20L, TSC1, UBE2B, VDAC1, XPO5, ZFYVE28, ZNF354B

Column: NIHMS1554664-supplement-Sup_DataSet_4.xlsx-GO_MS_AB-Unnamed_143
Genes (59): AAK1, ACP2, AGXT, ATG7, BARD1, BMI1, CARMIL2, CCR5, CDKN1A, CENPE, CHAD, CHMP3, CTDSP1, DLG2, DUOX2, EGFR, ERO1A, FBXO4, GABRB3, GATA2, GNMT, GPR3, GSN, GTF2H2, HEYL, ID1, KCNJ2, KCTD12, KIF20B, KLRK1, LCP1, LRFN3, LRRK2, MARCHF5, MICALL2, MIP, MYBPC1, MYO10, NUP54, PDE4B, PDK1, PKNOX1, POU4F1, RAD23B, RBCK1, RNASEH2B, SDCBP, SEMA4C, SLC6A18, SPN, STMN1, TACR1, THBS1, TIA1, TMEM59, TMPO, TRPV6, USP21, USP44

Column: NIHMS1554664-supplement-Sup_DataSet_4.xlsx-GO_MS_AB-Unnamed_144
Genes (58): ADRA1A, ANP32B, APOD, ARRB1, ATXN1, BAG3, CEP97, CLDN3, CLYBL, CTDSPL, DNAI4, DYNC1LI2, EFNA1, ELAPOR1, EPRS1, ERO1A, FEM1B, GFPT1, GRID2, GRM8, HECTD3, HECW2, IFNA1, ILK, ITGAV, KIF2B, LIMD1, MAP2K5, MAPK15, MARK1, MTOR, MYO18A, NEK2, PAK1, PC, PITX2, PLCG1, PLIN5, POLR2K, PPP3CA, PRDM14, PRKAA2, PRMT2, PTH, RHCG, RRAD, SCN10A, SFPQ, SLC13A4, SLC5A6, SNX14, SPRY2, SPTBN4, SYBU, SYNGR3, THADA, THRA, TTLL5

Column: NIHMS1554664-supplement-Sup_DataSet_4.xlsx-GO_MS_AB-Unnamed_145
Genes (59): AKR1C3, ANXA11, AXL, BCAS2, CD63, CENPE, CHAD, DHFR, EPAS1, FGF2, FICD, FYRD1, GAS2, GJB2, GLUL, GPR183, HAND2, HIP1, HOMER1, IL1B, LAMTOR2, LPAR1, MED27, MTDH, MYO1A, MYO6, NR6A1, NSL1, NTRK1, NUMA1, NUP153, OPA1, PFKM, PI15, PLCB1, POLR2K, PRICKLE1, PTPRG, RNF6, RPS3, SBDS, SEMG1, SHC1, SLC19A1, SLC2A5, SLC3A1, SLC4A2, SLIRP, SPATA22, STAC3, TEKT5, THBS1, TNNI3K, TNRC18, TRMO, UBB, VCAM1, WRAP73, ZNRF2

Column: NIHMS1554664-supplement-Sup_DataSet_4.xlsx-GO_MS_AB-Unnamed_146
Genes (59): ADORA2A, AHNAK, ARHGEF2, ATM, ATP1B1, ATP6V1B1, BLOC1S1, BMP4, BNIP2, CABYR, CBX3, CDK18, CENPF, CHRM4, CPT1B, CREBRF, CTNNB1, CXCL9, DAB2IP, DLL1, DNAJB9, DNMT3A, DUSP5, DZIP3, EIF6, ENOPH1, ESCO1, FARP1, GCHFR, HOXB9, INSIG2, KCTD3, KNTC1, MDM4, MYBPC1, MYO5B, NELFA, NOTCH1, NPPC, NUP58, PCYT1A, PDCL, PLA2G12B, PMF1, POM121, RANBP2, RNF139, RPS3, SAXO1, SLC7A13, SORL1, SRSF11, STATH, SUSD5, SVIL, TSC1, UHRF2, WLS, ZEB1

Column: NIHMS1554664-supplement-Sup_DataSet_4.xlsx-GO_MS_AB-Unnamed_147
Genes (59): ALOX15, ANKRD1, ATP2A1, BBS4, CAST, CCND2, CDC42EP2, CELF1, CX3CR1, DNAAF1, DOCK7, EML3, FOXH1, G3BP2, GNAQ, HBB, HERC2, HOXA7, ILK, IPO4, LTC4S, LTV1, MTOR, MYO5A, NANOS2, NEK2, NRBF2, NUP85, OMD, OPRL1, OR10A4, P3H4, PARP9, PLCE1, PLEKHM2, PMVK, POLR1E, PPP1R3A, PRKCE, PRPF3, PSPH, RACK1, RDX, RNF112, RXRA, SCRIB, SELP, SEPTIN12, SLC16A9, SLC25A23, SLC8A2, SLCO1C1, SNTB2, SOHLH2, SORL1, TBX20, TOR1B, TOX, WDPCP

Column: NIHMS1554664-supplement-Sup_DataSet_4.xlsx-GO_MS_AB-Unnamed_148
Genes (58): ADGRF1, ANXA3, CASQ2, CBFA2T3, CCT8, CD164, CHEK1, CHRM2, CLDN1, CMTR1, CPO, CR1, CSE1L, CTDSPL2, DCTN1, DUSP5, FBN2, FEZ2, GAD1, GADD45A, GREM1, HKDC1, IL1B, INS, ITGB1BP1, JAKMIP1, KATNB1, KIF2C, MAP6, MITF, MMP3, MYH6, NPAT, OPA1, PAIP2, PANK2, PCCA, PLPP5, PML, PRKCI, PTBP2, PTEN, QTRT1, RAD21, REL, RGPD4, RPS6KA1, RRAGC, SEMA7A, SLC25A23, SLC38A4, SLC6A5, SMO, STAT3, TAF5, TOMM7, TOR1A, UCHL1

Column: NIHMS1554664-supplement-Sup_DataSet_4.xlsx-GO_MS_AB-Unnamed_149
Genes (58): ANXA5, BCL2L11, CCR7, CCSAP, CDC16, CDYL, CLTC, CPEB1, DDN, DERL1, ECE1, FANCM, FOXA2, GAP43, GDNF, GHSR, GRIN1, HK1, HP, IGFBP7, KIF20B, LEF1, LRRC17, MAD2L1BP, MAEL, MAFB, MAP7D1, MBTPS1, MED1, METTL21C, MPP7, MSTN, MYL4, MYO1C, NARS2, NEUROD1, NKX6-3, OSMR, PDE5A, PINK1, PIWIL2, PKD2, PLA2G4B, PLD2, PLEKHG5, PLPPR1, PRDX6, PTPRD, RPS7, SENP5, SLC33A2, SLC7A1, SMAD3, STK11, THRB, TMBIM1, TOMM20L, VDAC1

Column: NIHMS1554664-supplement-Sup_DataSet_4.xlsx-GO_MS_AB-Unnamed_150
Genes (57): ABCG2, ACVR2A, ADGRB1, APOA2, ATP6V0B, BARD1, BMP2, C3AR1, CDC20, CETN3, CKAP4, CSNK1D, DAPK3, DDA1, EGF, FER, FIS1, FITM1, FNIP1, HNRNPK, HSPA2, INPP5E, LCMT1, MALT1, MYL4, NCOR2, NR3C2, NUF2, NUP85, PDE6H, PHKG2, PLN, POU4F2, PPP1R8, PYGO2, RAB2B, RGPD4, RGS3, RIPK1, RPL23, SGK1, SLC30A5, SLC38A6, SLC3A2, SMARCA5, SNTB1, SPAG17, SYTL3, TGFBR2, TGS1, TWSG1, TYMS, UBA52, UBE2V2, VPS4B, WNT3A, WRAP53

Column: NIHMS1554664-supplement-Sup_DataSet_4.xlsx-GO_MS_AB-Unnamed_151
Genes (56): AKT1, ALKBH8, AMER2, APP, AQP1, ARPP21, ATP13A4, BBS4, CAMK2G, CCAR2, CCL11, CD27, CPSF3, CTNNB1, DUSP6, EGFR, FKBP1B, FMN2, GALK2, GRID1, HNRNPU, HPGD, IFNA14, IL13, JMY, KPNA5, NEIL2, NEK9, NR1D1, NUP54, NUP62, OTX2, PAEP, PITX2, POGZ, RCSD1, RELA, SELENOS, SHMT1, SLC22A11, SLC27A2, SMARCA5, SNRPD2, SPTBN5, STX12, SYT5, TADA1, TBC1D20, TCF4, TM6SF1, TOMM6, TPH1, TPM2, TRPM6, VAMP4, WNT7A

Column: NIHMS1554664-supplement-Sup_DataSet_4.xlsx-GO_MS_AB-Unnamed_152
Genes (57): ADCY1, AKT1, ATP6V0D2, BCL2L1, BTBD3, CALCOCO2, CCSAP, CXCR6, DYRK2, EPHB1, FCSK, GOT1, HAND2, HES5, HORMAD1, IFNA17, IPO9, IQCB1, JMY, JUND, KIF1A, KIF5A, MESP1, MFSD2A, MORC3, MOV10, MTOR, NCOA2, NEK9, NR4A2, OSBPL9, PAN3, PELI2, PML, PNPT1, PRM2, PTBP3, PTK2, PTPRJ, RCSD1, RERE, RTCA, SEC24B, SLC8A1, ST8SIA3, STMN1, SYMPK, TARBP2, TGFB3, TMBIM6, TRPV5, UBA52, UBXN2A, VMA12, WEE2, ZBTB1, ZFYVE1

Column: NIHMS1554664-supplement-Sup_DataSet_4.xlsx-GO_MS_AB-Unnamed_153
Genes (56): ARL8A, BCL2, BCL2L11, BRAF, BTBD2, CHUK, CNOT8, CPTP, CRYAA, DUSP15, EMILIN1, ESRRB, F2RL3, FTO, GLDC, GLMN, GNA13, GRIN2A, GTF2E1, HYDIN, IFNA4, IQCF1, JTB, LIMS1, MED21, MTDH, NAA15, NCOA6, NCOR1, NEK2, NTRK3, NUP214, NUP58, PDXP, PNPT1, POR, PTK2B, PTPRM, RB1, RBM25, RPL11, SEPTIN7, SERPINA10, SKA1, SLC20A2, SNRPB, SPIDR, SPRN, STAT6, TIAM1, TRPM4, UNC13A, VAMP8, VMA22, VPS16, ZFYVE19

Column: NIHMS1554664-supplement-Sup_DataSet_4.xlsx-GO_MS_AB-Unnamed_154
Genes (55): ADORA2A, ARL8A, ARPP19, ASAP1, ATAD2, B4GALT5, C1QL1, CA3, CDYL, CIAO1, FMN2, FOXB1, GSTM2, GTF2A1, HELLS, HERPUD2, HSPBP1, INS, IQGAP1, KCTD8, KLRF2, LSS, MAL2, MARCKSL1, MED7, MYBPHL, MYO1E, MYO7A, NOL3, NPTN, NUP54, P4HTM, PBX3, PCID2, PDCD6IP, PDPK1, PGAM5, PIK3CA, PLEKHF1, PPP4C, PRMT6, PTK2B, SLC13A5, SLC16A4, SLC34A1, SMNDC1, STAG1, THUMPD2, TIMM23B, TOR1AIP1, UBE2C, VEGFB, VPS4B, WARS1, YEATS4

Column: NIHMS1554664-supplement-Sup_DataSet_4.xlsx-GO_MS_AB-Unnamed_155
Genes (54): ACVR2A, ADAR, ADRA1A, AGAP3, ANKRD53, ARPC4, AXL, CAMSAP2, CBFA2T3, CD274, CEBPB, CHMP1B, CIAO1, CNOT6L, FRMPD2, GBP5, HNRNPU, IGF1R, KREMEN2, KSR1, LETM1, MCHR1, MYBPHL, NIPSNAP1, NOTCH1, NPEPPS, NRG1, NUP214, NUP43, PARP1, PAXIP1, PDPK1, PEX5, PIF1, PPT1, PRCP, PTPRO, RANBP17, RBPJ, RNF6, SAXO1, SLC16A3, SLC45A3, SNAPC4, SPHK1, TH, TOP1, TP53INP1, TRAF6, VPS11, WBP4, WDR19, WIPF3, XCR1

Column: NIHMS1554664-supplement-Sup_DataSet_4.xlsx-GO_MS_AB-Unnamed_156
Genes (53): ADCYAP1, ADIPOQ, AP3S2, ARPC1A, ATRAID, BCAS3, BCL2, BMAL1, CENPS, CHRNA10, CHSY1, CLDN3, DVL3, EPHX2, FANCD2, FURIN, GABRA5, GBX2, GFI1B, GMNC, GNAZ, IFT81, INPP1, IPO7, JAZF1, KCNC3, KIF5A, KLHL41, LDLR, LRP8, MED8, MYO1D, NDNF, NUP58, PIF1, PIK3R1, PKD2, PKP4, PXK, RBBP4, RHOC, SEM1, SLC16A5, SLC5A12, SNX19, SPTBN2, SYNJ1, TAF1L, TARDBP, TEX14, TNFRSF11A, TRPM2, YARS2

Column: NIHMS1554664-supplement-Sup_DataSet_4.xlsx-GO_MS_AB-Unnamed_157
Genes (52): ADIPOR1, AKT1, APOE, ASGR2, BOD1, CACNA1A, CAVIN2, CCT6A, CCZ1, CD34, CFAP251, CIT, CRACR2A, DIRAS3, DNAH7, DYNC1LI1, E2F7, FMN2, FOSL1, FZD1, GAREM1, GRIN1, IQGAP1, KCNC2, LNX2, LRRC4B, MMS19, MYBBP1A, MYH4, NCAPH, NPPB, NR2F6, NUP62, OGFOD3, PDE2A, PDPK1, PTEN, PTPN14, PTPRO, RAC2, RNF114, RNF122, SLC23A1, SLC49A4, SMO, SPHK1, STAT3, TENT4B, TP53, WARS1, WHAMM, ZGLP1

Column: NIHMS1554664-supplement-Sup_DataSet_4.xlsx-GO_MS_AB-Unnamed_158
Genes (51): ADAM17, AKAP5, AKT1, APOC1, AVPR1A, BCR, BDNF, CCNB1, CENPC, CEP131, CHRNB2, CLTA, CRTC3, DCDC2, DNAH3, EBF2, EPO, FIGNL1, G6PC2, GSX1, HK2, IAPP, ING2, LIG4, MED27, MED7, MFHAS1, MINK1, MYOCD, NOL3, PAM16, PIF1, PKN1, PNPLA7, PPFIA1, PSPC1, RBM15, RHOD, RPAIN, SHMT2, SLC26A5, SPPL2A, SYVN1, TAF1D, TCP11, TENT4B, TIAM1, UBE2B, UBE2N, WHAMM, XCL1

Column: NIHMS1554664-supplement-Sup_DataSet_4.xlsx-GO_MS_AB-Unnamed_159
Genes (49): BOD1, CACNG6, CAPN10, CASQ1, CAT, CDK2, CDK5R1, CHMP2A, CIZ1, CLCF1, CXCL13, DDC, DYNC1I1, DYNLT1, EDEM1, ENPEP, ERCC6, GJA1, GNE, HCRTR1, HTR3A, IFI16, KL, LCN12, MAML1, MAP6D1, MAS1, MEA1, MPC2, MYO1E, ONECUT1, PARN, PARP10, PEAK1, PLPP3, PRPSAP2, PTPRK, RASA4B, RBBP6, SHANK1, SHISA6, SLC9C1, TAF10, TNFRSF11A, TP53, USP16, VPS26A, VPS4B, XPO7

Column: NIHMS1554664-supplement-Sup_DataSet_4.xlsx-GO_MS_AB-Unnamed_160
Genes (48): ACVR1C, ANO6, ATP5IF1, BAG4, BBS2, BDNF, CCR2, CDCA5, CEP97, CFAP298, CLIP1, DLG4, DNAL1, EEF2, EGF, FTO, HAX1, HEG1, HIKESHI, HNRNPA2B1, HOXD4, HRC, IGFBP4, LPAR3, MARVELD2, MX1, NR2F2, OPTN, OSR1, PDS5A, PEX19, PSMC2, PTPRR, RNF138, RPTOR, RRAS2, S100A8, SFR1, SH2D5, SHANK2, SLC22A13, SMAD3, SMAD4, TERF1, TFF3, TRIM28, TSPYL5, ZC3H12A

Column: NIHMS1554664-supplement-Sup_DataSet_4.xlsx-GO_MS_AB-Unnamed_161
Genes (49): AKT1, APP, ARF1, BOK, CCT5, CDH4, CDKN1A, CLOCK, CNKSR3, COL13A1, CXCR4, CYP7A1, DYNC1I1, FFAR4, GABARAPL1, GPSM2, HAUS6, HSD17B4, JUP, MSX1, NFIA, NOB1, NR1H2, NUP210, PAXIP1, PBX3, PFKL, PIWIL1, PLCB1, PTH1R, PTPRD, RASGRP1, S100A7, SFXN5, SIAH2, SKI, SLC60A2, SMU1, SNAP25, SNIP1, SNX21, SOD1, SP7, STARD9, TAF6L, THOC6, TLK2, TRPM4, TTLL5

Column: NIHMS1554664-supplement-Sup_DataSet_4.xlsx-GO_MS_AB-Unnamed_162
Genes (48): ADGRB1, ANXA11, CALM2, CBLC, CCR8, CHMP7, CRIPT, CTBP1, CTNNB1, ECD, EWSR1, FBXO4, GRIN1, HK3, MARCHF9, MEN1, NCK1, NEUROD2, NTNG1, NUP210, PEX14, PIK3R1, PKDREJ, POLR2H, PRKAB2, PTRH2, RAB22A, RACGAP1, RAMP3, RAP1GAP2, RIOK1, RNF149, RPS3, RXRA, SIPA1L1, SLC19A1, SLC25A38, SOX9, STARD9, SYT11, TFB2M, THY1, UBASH3B, UBQLN1, UGT8, WASHC2C, WDTC1, XCL1

Column: NIHMS1554664-supplement-Sup_DataSet_4.xlsx-GO_MS_AB-Unnamed_163
Genes (49): ACO1, ACP4, AGL, AIRE, ANKRD17, ANP32E, ARL6IP5, BAG3, BCL10, CAMTA1, CCT3, CD151, CYP27C1, DDX39A, DNAI3, DNM3, EIF4A3, ERCC3, FTCD, GLIPR1, H2AZ1, INCENP, JUN, KIF18A, LILRB2, LRRTM1, MTA1, OS9, OSBPL11, PANK2, PINK1, PMEPA1, PPP4R1, PTGDR, RAN, RBPJ, SCRIB, SELENOS, SEPTIN7, SLC8A1, SLCO4C1, SNX32, SORT1, STK35, SYT4, TERF1, TNIK, XCL2, YIPF5

Column: NIHMS1554664-supplement-Sup_DataSet_4.xlsx-GO_MS_AB-Unnamed_164
Genes (48): AKR1C1, CARMIL2, CFAP157, CHRM3, CLTA, DLGAP2, DSN1, DUS3L, EIF5A, ENSA, EXT1, GBA1, GPSM2, GYG1, HHEX, IL6ST, ING2, KCNA10, MDM2, MED27, MKKS, NHLH1, NTMT1, PARD6G, PCP4, PDLIM5, POLR2H, PPARG, PROM2, PTPRN2, PTTG1IP, PYHIN1, RAB17, RAMP2, RPL11, RPS27A, SLC16A11, SLC26A1, SNX33, STAT3, TCF7L2, TERT, TRIM24, TRIM58, TRPC1, VPS33A, WNK4, ZC3H13

Column: NIHMS1554664-supplement-Sup_DataSet_4.xlsx-GO_MS_AB-Unnamed_165
Genes (48): CAMK1D, CEBPB, CYP26C1, DIAPH1, DNAI1, DNAJB2, F2R, FZD5, HNF4G, IL13, ITPR2, KDM1B, KIF26B, LATS2, LRP4, LRTM1, MAP1LC3B, METTL25B, MKI67, NDST3, NOG, NSMCE3, NTS, NXT1, OAZ3, PAK1, PDGFC, PIP4P2, PJA2, PLEC, PMF1, PRKCG, PSMC2, RACGAP1, RAN, RAP2A, RXRG, SENP2, SLC10A4, SLC16A13, SLC26A2, SNCA, SPTBN2, SRSF6, STAT3, TBC1D20, ZIC1, ZWINT

Column: NIHMS1554664-supplement-Sup_DataSet_4.xlsx-GO_MS_AB-Unnamed_166
Genes (48): ANK3, ATP7B, C1QTNF2, CAMK2D, CCR4, CDK2, CFAP221, CIT, CPEB1, DDX21, E2F6, FOXH1, GLB1, GTF2F1, HAPLN4, HNRNPU, HSPA2, IQGAP3, ISG20L2, KCNMA1, KIF26B, LGALS3, MAP2K2, MEAK7, MED30, NEK7, NFASC, NPHS1, OSTF1, PGAM2, PPM1J, PRKAA1, PRKCD, PRMT3, RCC2, RELA, RPS3, RUBCN, SLC10A6, SLC6A19, SLIT2, SNX31, SYT6, TM9SF2, TMEM259, TRPM8, USP44, XPO4

Column: NIHMS1554664-supplement-Sup_DataSet_4.xlsx-GO_MS_AB-Unnamed_167
Genes (49): AGRN, AHSG, ALOX15, ALOX5AP, ANK2, ATM, CDH5, CDK1, CLTC, CNTN2, DRAM2, DYRK2, ECPAS, ESRRA, FER, FGD2, GGA3, GIPC1, GTF2A1, HAUS1, HSF1, ILDR1, INPP5K, KCNJ2, MAML1, METTL3, NAA15, P2RX4, PHKG1, PITPNA, PRKN, PXYLP1, RAMP1, RANBP2, RYK, S100A9, SCN5A, SFRP2, SHISA9, SIN3A, SLC26A9, SNCA, SNRPD2, SRRM1, SYNCRIP, TARS2, TRIM46, TSPAN8, TUBA1B

Column: NIHMS1554664-supplement-Sup_DataSet_4.xlsx-GO_MS_AB-Unnamed_168
Genes (49): AGAP3, AP5S1, BSN, CBR4, CDK2, CLASP2, COQ3, DERL1, DHX9, GAL3ST1, GPBAR1, GPER1, GRIN2B, HNRNPU, INCENP, ING1, INPP5K, IPO8, KCNQ3, LDB2, MFHAS1, MGMT, MICAL1, NFKBIE, NIPSNAP2, NRBP2, OBSL1, PHLDA3, PKMYT1, PPEF2, PSMC3, PTPN14, RMC1, ROBO2, SERPINA5, SLC30A5, SLC34A2, SLCO2A1, SNCA, SNRNP200, SRSF2, STAT5B, STK36, SYMPK, TAF1D, TAL1, TERT, UBE2L3, VAPB

Column: NIHMS1554664-supplement-Sup_DataSet_4.xlsx-GO_MS_AB-Unnamed_169
Genes (48): ARPC5, CCDC136, CDK5, CHP1, DNAH8, DQX1, DSN1, EIF2AK4, EPHA1, FBP1, FYCO1, FYRD1, GJC1, GPNMB, GRM7, HOXB2, IL33, IPO8, IQCF2, IQGAP2, LAMP5, MAP9, NEIL2, NFKBIE, NMUR2, NPAS2, NPC1, NRG3, PAK1, PAM, PLCG1, PPP1R3D, PPP2R2B, PRKN, RAPGEF6, SH3PXD2B, SLC26A7, SLCO3A1, SMAD3, SNRPB, SORT1, SOX17, STX11, TAF1D, TRH, TUBA1B, UHMK1, ZNF653

Column: NIHMS1554664-supplement-Sup_DataSet_4.xlsx-GO_MS_AB-Unnamed_170
Genes (48): ANGPT1, BBS2, BECN1, BMAL1, C1QTNF2, CCNB1, CCSAP, CEPT1, CER1, CFAP100, CLVS1, DUSP2, ERCC3, GCM2, GJD3, GLUL, HERC2, HOXB9, IGF2, IGF2R, IL6, IRS2, ISG15, KIF6, MYSM1, NCOA3, NTF3, PEX2, PGM2L1, PLAA, PLIN2, POLR2D, PRKCE, RAX2, RPS3, RPTOR, RYR1, SLC25A22, SLC41A1, SNRPB2, STC1, TAF10, TERF1, TEX12, TNFAIP8, TSC1, TTBK2, ZIC1

Column: NIHMS1554664-supplement-Sup_DataSet_4.xlsx-GO_MS_AB-Unnamed_171
Genes (48): ANXA1, ATP6V0D1, BOD1, CAMK1, CCNT1, CDC42EP3, CDKN2B, CNR2, DAB2, DCUN1D3, DUSP15, ELL3, FLCN, GABRA5, GLIS1, GLRA1, HEMGN, HNRNPR, IFITM3, KIF25, KIF27, KIF6, KMT2D, LPIN1, MMS19, MT2A, MYO6, NTRK2, PARD6B, PLIN2, POLR2G, PSAP, PTGER4, PTPDC1, RAPSN, RIOX2, RNF38, SERPINA12, SLC25A20, SNX18, SPC25, STX6, SUGT1, TICAM1, TRMT10A, TRPC4, ZNF281, ZNF703

Column: NIHMS1554664-supplement-Sup_DataSet_4.xlsx-GO_MS_AB-Unnamed_172
Genes (48): ACTG1, ADH5, BCL2L1, BCL2L2, C1QL3, CDKN2A, CDKN2B, COL6A1, COX11, CTNNB1, DACT1, DNAAF5, EML2, EML5, EYA3, FMN2, GPR18, GSN, HEATR3, HMGB1, HNRNPU, IL15RA, IL6R, LHCGR, LMOD3, LRRK2, METTL14, NPAS4, NUS1, PCDH8, PITPNB, POLR2G, PPARA, PTPN22, RALY, RIPK3, RNF144B, SCUBE3, SLC17A8, SLC5A12, STAMBP, STEAP4, TADA3, TAOK2, TFAP2A, TFB2M, TPT1, TRPV1

Column: NIHMS1554664-supplement-Sup_DataSet_4.xlsx-GO_MS_AB-Unnamed_173
Genes (48): ABRAXAS2, ANGPT1, ARRB1, ATF7IP, BUB1B, BUB3, CACNB2, CCT8, CD36, CDC25C, CDKN2A, CEP250, CIZ1, CTNNB1, DAPK1, DPYS, EFNA5, EREG, G3BP1, GAD2, GAMT, GUCA1C, LMOD1, LRRC4C, MMP13, MOGAT2, MT1X, MYO1B, NEUROD1, OPRL1, P2RY6, PAK4, PROP1, PRPF38A, PTH1R, RBPJ, RIT2, RNF222, RPH3AL, RYR2, SCAF1, SLC39A11, SLC43A1, SLC9A4, SRC, SUN1, TRPM2, TSC1

Column: NIHMS1554664-supplement-Sup_DataSet_4.xlsx-GO_MS_AB-Unnamed_174
Genes (48): ADGRB1, ARPC2, ATP13A3, BECN1, BMI1, BTRC, CABP1, CD300LG, CD68, CDKAL1, CEBPB, CEP295, DUSP23, EGF, FOSL1, FSCB, GFRAL, GRM1, GSTO1, HEYL, IGF2, ITGA11, KIF27, LRTM2, MAP3K10, MDFIC, NECTIN2, NOTCH1, NSRP1, PDGFA, PKP3, PTPRJ, RABGEF1, RGS19, RNF121, SHCBP1L, SIGMAR1, SKA1, SLC22A9, SLC25A23, SLC47A2, SNAPIN, STRN3, TAT, TOR1A, UGT2B28, WNT10B, XRCC3

Column: NIHMS1554664-supplement-Sup_DataSet_4.xlsx-GO_MS_AB-Unnamed_175
Genes (48): AIM2, AQP5, ARL8A, ARNT2, BAG5, BANK1, BORCS5, BRAF, CACNG2, CDK4, CLN3, DRD2, DYNC1I1, EME1, ETFBKMT, GRIN3A, HDGFL3, HNRNPA1, KRT5, LALBA, LATS1, LATS2, LRRC4C, MAS1, METTL16, MLXIP, MORC3, MYO5A, PELI1, PIN1, PITX2, PLCB1, PPM1D, PTEN, RARS2, S1PR4, SARAF, SDCBP, SLC36A4, SLC7A11, SMAD6, SNX6, SPN, STAT3, STOM, STXBP1, SYNJ1, TUBGCP3
